Paper: PMC10896131
Gene lists read by software from the paper's tables and supplementary files (Rummagene). Names were converted to human gene symbols, whatever the organism studied; row order is not kept.

Column: ZLJM_19_2319895.nxml-Table_1-common_Bpro-B_CD10_n_68
Genes (5): CD22, CD34, MME, ANPEP, CD19

Column: ZLJM_19_2319895.nxml-Table_1-Unnamed_8
Genes (6): CD4, CD7, CD34, CD8A, CD5, CD2
